Paper: PMC9231690
Source: Rummagene, which extracts columns of genes from supplementary tables. Genes are given as human symbols even where the study used another organism, and not in the table's order.

Column: pone.0270734.s002.docx-3-Unnamed_1
Caption: the above correction of Fig 4, S1 File from [1] is republished here as **S2 File**  Updated S1 File from [1].Fig A. ElectraSense Array Image. Graphic showing the number of genes regulated in the PC3 and PNT1A cell lines in response to different treatments. PNT1A (PNT1A cell line before treatment with Zn-S-NVC complex), PNT1A-Zn-S-NVC (PNT1A cell line after treatment with Zn-S-NVC complex), PC3 (PC3 cell line before treatment with Zn-S-NVC complex) and PC3-Zn-S-NVC (PC3 cell line after treatment with Zn-S-5-NVC complex). Fig B. Stability testing of Zinc-Schiff base-Novicidin complex over one week under different pH conditions. A) pH = 3.8. B) pH = 6. C) pH = 7.2. D) pH = 9. Table A. Primers used for quantitative RT-PCR. Table B. Lists of up- and/or down-regulated genes in all possible combinations between treatments: A) PC3 vs. PNT1A. B) PNT1A-Zn-S-NVC vs. PNT1A. C) PC3-Zn-S-NVC vs. PC3. D) PC3-Zn-S-NVC vs. PNT1A-Zn-S-NVC. Table C. Lists of up- and/or down-regulated genes in biological processes in PC3 and PNT1A cell lines after treatment with Zn-S-NVC complex by gene ontology (GO) annotations. A) PC3 vs. PNT1A. B) PNT1A-Zn-S-NVC vs. PNT1A. C) PC3-Zn-S-NVC vs. PC3. D) PC3-Zn-S-NVC vs. PNT1A-Zn-S-NVC. Table D. Lists of up- and/or down-regulated genes in various pathways in PC3 and PNT1A cell lines after treatment with Zn-S-NVC complex by KEGG 10 software. A) PC3 vs. PNT1A. B) PNT1A-Zn-S-NVC vs. PNT1A. C) PC3-Zn-S-NVC vs. PC3. D) PC3-Zn-S-NVC vs. PNT1A-Zn-S-NVC.(DOCX)  Click here for additional data file
Genes (63): ABHD2, DAZAP2, LTBP2, TRPC6, ACTR2, CYB5B, CDKN1B, SERF1A, LUM, CHKA, NUP160, E2F3, PRKCB, BIRC5, THRA, IL33R, LTF, NR0B2, BAG1, NR4A2, NAP1L1, BCL7A, EXT1, MGST3, KPNA2, SSNA1, ITGB5, HTR6, EGLN1, PABPC1, RPN2, PRSS1, GABBR1, KLK13, RANBP9, ABCB7, ADAM17, RB1CC1, CXCL5, NCOA4, EED, PCBP2, TTYH1, CARM1, IP6K2, SLC6A3, CEACAM7, TCF7, CHD1, CTSA, TARBP1, FUS, CD47, PCNA, TPM4, PIR, DEPDC1, SOX4, PRMT1, CBX3, PCSK6, BMP1, NR5A2

Column: pone.0270734.s002.docx-4-Unnamed_1
Genes (53): CDH3, BAG1, PDE6C, PRMT1, HPGD, DEPDC1, MATN2, RASA3, CKB, CD47, SMC4, TYMS, SNRPN, ECI2, TPM4, PCSK6, LTF, ABHD2, CTSV, PAQR3, NR5A2, MFAP2, FBP1, SAA1, CHKA, EGLN1, MAPK10, STX1A, PTP4A2, SEMA3B, FMR1, VSNL1, MGST3, MAD2L1, ABCB7, GDF15, PTK7, CARM1, PCNA, PIAS1, DST, NR1I2, CBX3, DAZAP2, PML, FGF3, SLC2A3, PLAT, TARBP1, IL33R, PTPRO, BIRC5, COL4A2

Column: pone.0270734.s002.docx-5-Unnamed_1
Genes (89): IQCN, UGT1A6, LCP1, NR5A2, RPL36, CXCL14, LUM, NR1D1, CXCL12, CEACAM1, DAB2, ACP3, GABBR1, NR0B2, B3GAT1, CBX3, DST, PML, CYB5B, KLK12, FUT8, PTHLH, STMN3, PCOLCE, ARHGDIB, TLE5, CSE1L, PRSS1, TRIP13, PIR, BAMBI, RANBP9, AP2B1, RPS26, CD47, TMEM97, HSPA9, NONO, EXOSC9, IL33R, CNOT2, EEF1B2, PSME1, EED, CTSA, TST, PLAT, DEPDC1, CREBZF, EGLN2, QKI, KLK15, FGF13, RPN2, CASP1, PTK7, TPM4, PCBP2, AGO2, GDI1, EVL, GPD1L, VNN1, PTGS2, CEACAM7, SNRPB, TNFAIP2, FLT1, DNAJB6, SYNM, CDK19, GNAZ, ACTR2, E2F3, ERBB3, ITGB5, CANX, SPOP, B4GALT1, MELTF, P4HA1, PIAS1, CTSC, BMP1, CENPA, SSNA1, FTL, PYCR1, FBXO31

Column: pone.0270734.s002.docx-6-Unnamed_1
Genes (75): KLK12, FOXP1, EGLN2, DST, COL5A2, TPM4, CD47, CENPA, BMP1, VNN1, PTHLH, GABBR1, CTSA, CBX3, EVL, PLAT, KCNMA1, P4HA1, CSE1L, DAB2IP, AP2B1, CXCL12, NONO, NAMPT, APLP2, TMEM97, SLC2A3, SLC26A2, PDXK, MELTF, GLS, FGF13, DSC2, PTGS2, MAPK10, CANX, GP2, LCP1, FGF3, RPL36, IGLL1, TST, STOML2, SMC4, RAB6B, PRSS1, CNOT2, MCM3, IQCN, CCN4, ECI2, CTSV, DNAJA1, PAQR3, STK3, VSNL1, TAP1, RPN2, NTN4, TRIM37, HMGB3, STMN3, CASP1, MTDH, TNFAIP2, SYNM, FMR1, DAB2, PTP4A2, PRSS3, CYP51A1, NR5A2, NR4A3, CTSC, PTK7
